Paper: PMC4177542
Source: Rummagene, which extracts columns of genes from supplementary tables. Genes are given as human symbols even where the study used another organism, and not in the table's order.

Column: 2044-5040-3-26-S2.docx-0-Gene_Symbol
Caption: bind to E-boxes [10], and we have previously shown by LC-MS/MS that the E-protein E1**2**  Additional file 2: Table S1LC-MS/MS identification of MSC-associated transcription factors in RD cells  Click here for file
Genes (7): EBF3, LDB2, MSC, PBX2, TCF12, TCF3, TCF4
